Source: Rummagene, which extracts columns of genes from supplementary tables. Genes are given as human symbols even where the study used another organism, and not in the table's order.

Genes (9): C12orf57 C2 C3 C4A C5 C6 C7 C9 SUPT20H
Column: 12889_2025_Article_24201.nxml-Table_1-Abbreviation; 12889_2025_24201_MOESM2_ESM.xlsx-Male_ICD-Chapter; 12889_2025_24201_MOESM2_ESM.xlsx-Female_ICD-Chapter; 12889_2025_24201_MOESM2_ESM.xlsx-Comp_Male_Nodes-Chapter; 12889_2025_24201_MOESM2_ESM.xlsx-Comp_Male_associa_Nodes-Chapter; and 28 more

Genes (12): BBS9 C12orf57 C2 C3 C4A C5 C6 C7 C9 PLAC8 SUPT20H TBL1XR1
Column: 12889_2025_24201_MOESM1_ESM.docx-0-Abbreviation

Genes (5): C2 C3 C4A C9 SUPT20H
Column: 12889_2025_24201_MOESM1_ESM.docx-5-Female_population_2

Genes (5): C12orf57 C2 C3 C4A C9
Column: 12889_2025_24201_MOESM1_ESM.docx-12-Unnamed_2

Genes (7): C12orf57 C2 C3 C4A C7 C9 SUPT20H
Column: 12889_2025_24201_MOESM1_ESM.docx-14-Unnamed_2

Genes (6): C12orf57 C2 C3 C4A C6 C9
Column: 12889_2025_24201_MOESM2_ESM.xlsx-Female_specific_associa_Nodes-Chapter

Genes (8): C12orf57 C2 C3 C4A C6 C7 C9 SUPT20H
Column: 12889_2025_24201_MOESM2_ESM.xlsx-Comp_18-24Male_associa_Nodes-Chapter; 12889_2025_24201_MOESM2_ESM.xlsx-Comp_39-45Male_associa_Nodes-Chapter; 12889_2025_24201_MOESM2_ESM.xlsx-Comp_46-52Female_associa_Nodes-Chapter; 12889_2025_24201_MOESM2_ESM.xlsx-Comp_53-59Male_associa_Nodes-Chapter

Genes (5): C12orf57 C3 C4A C7 SUPT20H
Column: 12889_2025_24201_MOESM2_ESM.xlsx-Comp_18-24Female_Hub_Nodes-Chapter

Genes (7): C12orf57 C3 C4A C6 C7 C9 SUPT20H
Column: 12889_2025_24201_MOESM2_ESM.xlsx-Comp_25-31Male_associa_Nodes-Chapter

Paper: PMC12462151
